Paper: PMC7512099
Source: Rummagene, which extracts columns of genes from supplementary tables. Genes are given as human symbols even where the study used another organism, and not in the table's order.

Column: JO2020-8297017.nxml--Gene
Caption: and downregulated genes, respectively. In the network, ITGB1 showed the highest degree of correlation (**Table 3**)  Network degree analysis of differential expressed genesITGB1RASSF5AKT3ARAFPTK2BHLA-AIGF1RLATNUTD12SKP1ATP2A2
Genes (10): IGF1R, RASSF5, LAT, ATP2A2, SKP1, AKT3, ARAF, PTK2B, ITGB1, HLA-A
